Paper: PMC11055986
Gene lists read by software from the paper's tables and supplementary files (Rummagene). Names were converted to human gene symbols, whatever the organism studied; row order is not kept.

Column: OncolRes-32-48988.nxml-Table_1-Gene
Genes (6): BCL2, BOK, CDKN2A, CDK2, BAX, BAK1
